Gene lists read by software from the paper's tables and supplementary files (Rummagene). Names were converted to human gene symbols, whatever the organism studied; row order is not kept.

Genes (301): ABCC5, ABCD3, ACADSB, ADIRF, AGFG2, AGR2, AHNAK, AKR1A1, AKR1B10, AKR1C2, AKR7A2, ALAD, ALDH1A1, ALDH3A1, ALDH3A2, ALDH4A1, ALDH7A1, ALPG, ALPP, AMOT, ANK1, ANXA9, AOC1, APMAP, ARB2A, ARHGDIB, ASF1B, ATP1A1, ATP1B3, ATP5F1A, ATP5MC1, ATP5MC2, ATP5MC3, ATP5PB, ATP6V1B1, ATRN, BARX2, BCAM, BDH1, BMP3, BMP7, BNIPL, BRAT1, BRCA1, BRD3OS, BRI3BP, C14orf132, CACNG4, CAMK2A, CAT, CBX5, CCDC80, CDCA7, CDH13, CDKN2C, CDT1, CENPW, CERK, CERS4, CERS6, CETN2, CHD3, CKB, CLDN8, CLU, COX6B1, CROT, CTSH, CYP4B1, DBI, DHCR24, DHFR, DOCK8, DSC3, DSG1, DSG4, DYNC2I2, E2F2, E2F8, ECH1, EDIL3, EEF2K, EEIG2, EFHC1, EIF3L, EIF4B, ELAPOR1, EMP2, EPHA4, EPHB2, EPHX2, EPN3, FAABTP, FAM111B, FAM168B, FDPS, FEN1, FGFR2, FGFR3, FOXN1, FOXN3, FOXO6, GALNT7, GINS2, GLB1L2, GLUL, GM2A, GPD1L, GPNMB, GPR15LG, GRAMD4, GSN, H2AZ1, H2AZ2, H3-3A, HACD3, HADH, HDAC1, HMGB1, HMGN2, HOXC13, HPGD, HSD11B2, HSPA1A, HSPB1, HSPE1, ID2, ID3, IDH1, IGSF9, IL17RE, ISYNA1, JRK, KCTD3, KLHDC3, KLHL13, KLK5, KNTC1, KRT1, KRT10, KRT13, KRT15, KRT3, KRT4, KRT5, KRT77, LAPTM4B, LDHB, LGR4, LIG1, LUZP2, LYPD3, MAL, MAP2K6, MAPRE2, MATN2, MCM2, MCM3, MCM4, MCM5, MCM6, MCM7, MDH1, MEGF8, MEGF9, MLEC, MMP12, MPP2, MPP7, MPPED2, MSH2, MT-CYB, MT1E, MT1X, MTUS2, MYBL2, MYLK, NANOS1, NCAPD2, NDRG4, NDUFA2, NDUFS5, NMU, NOTCH3, NRG2, NT5DC2, NUBPL, OLFML2A, ORC1, OST4, PALMD, PAQR7, PARP1, PBXIP1, PCLAF, PCNA, PCSK5, PCSK9, PCYOX1, PDCD4, PEBP1, PEG10, PIK3R2, PIK3R3, PITPNM3, PLA2G2A, PLD1, POLA1, POLD1, PPFIBP2, PPIA, PPM1L, PPT1, PRIM1, PRR15L, PXMP4, QARS1, RAB26, RALGDS, RAPGEFL1, RBBP7, RBBP8NL, RCN2, RHOBTB3, RNPEP, ROBO1, RPA3, RPL22, RPL5, RPL6, RPL7, RPS17, RRM1, RRM2, S100A4, S100A6, S1PR5, SC5D, SCARA3, SCD, SCEL, SEMA5A, SEMA6D, SEPTIN5, SF3A3, SHMT1, SKP2, SLC12A2, SLC25A29, SLC25A3, SLC25A5, SLC6A6, SLC7A8, SLURP2, SMC2, SMO, SNRPD3, SORCS2, SORL1, SPARC, STON1, SUOX, TBCD, TCF19, TCTN1, TECR, TENM4, TENT5B, TFRC, TGFBI, THOC3, TIMM21, TJP3, TK1, TKT, TM7SF3, TMEM106C, TMEM63C, TOP2B, TP53INP1, TP73, TPD52L1, TPPP3, TPRG1L, TRIM2, TRMT112, TTC3, TUBA1B, TUBB, TYMS, UBE4B, UBR7, UCP2, UNC5B, UPK3BL1, VWF, WDHD1, WDR76, ZNF608, ZNF704, ZWINT
Column: 41598_2023_50257_MOESM3_ESM.xlsx-Up-DEG-Unnamed_1
Caption: including 871 up-regulated genes and 393 down-regulated genes compared to NC (Fig. 6A and **Supplementary Materials-DEGs list**)  Supplementary Information 2

Genes (245): ACTB, ADAM8, ADAM9, ADAMTS15, ADAMTSL5, ADK, ADM, AFAP1L1, AFDN, ALOXE3, ANXA2, ANXA5, AREG, ARG2, ARHGAP20, ARHGDIA, ARHGEF2, ARID3A, ASAP2, ATP13A3, AURKB, AXL, BASP1, BMP6, BMPER, BNIP3, C11orf68, C1orf116, C1orf74, CAD, CALM3, CANT1, CAP1, CARD10, CBL, CBLC, CBX6, CCDC85B, CCL3, CCL4L2, CD24, CD55, CD68, CDA, CDC42EP2, CDCA2, CDCA5, CDCP1, CDH1, CDR2L, CEMIP2, CENPO, CHST2, CKS1B, CMIP, COL12A1, COL27A1, CORO1C, CREB3L2, CRLF3, CSF2, CSNK1E, CTH, CYB5R1, CYB5R3, CYGB, CYSRT1, DBF4, DBN1, DIAPH3, DNMBP, DOCK5, DRAP1, DTD1, DVL1, EGFR, EHF, EML2, EPB41L2, ERCC1, ESM1, ETS1, ETV4, EXOSC8, F2RL1, FBLIM1, FBXL18, FKBP1A, FLNA, FLNB, FNBP4, FOSL1, FOXD1, FOXM1, FRAS1, FSCN1, FSTL3, FXYD5, GANC, GAS6, GAST, GDI1, GJA1, GNAI1, GOLM1, GPSM1, GREB1L, GRHL3, HMGA2, HPCAL1, HYOU1, IER3, IL13RA2, IL24, IL36G, IL6, KCNG1, KDM7A, KIF18B, KIFC1, KLC2, KLC3, KLF5, KLK10, KRT6A, LAMA3, LAMB3, LCE3E, LIF, LIMA1, LIPE, LRATD2, LRRC8C, LTBP4, LYST, MAP4K4, MAP7D3, MICAL2, MMP1, MMP10, MMP14, MTCL2, MYADM, MYL6, MYO10, MYO1E, MYOF, NCAPG, NECTIN1, NECTIN2, NSMF, NT5E, NUTF2, OCIAD2, ODF2, OXSR1, P3H2, PDCD1LG2, PEAR1, PFKP, PHLDA2, PIF1, PITRM1, PLCXD1, PLEKHG5, PLEKHN1, PLPPR2, PLS3, PNLIPRP3, PNP, PNPLA2, POLQ, PPP1R14B, PPP1R15A, PRDM8, PRDX5, PREX1, PRMT5, PSMD2, PTPN12, RAB7A, RAP2B, RAPGEF2, RCSD1, RERE, RNASE7, RNF223, RNF26, RTKN, RTN4, RTTN, SACK1D, SACS, SAMD4A, SAMD4B, SAPCD2, SCNN1D, SEC14L1, SEC24D, SEC63, SEMA3A, SERINC2, SETBP1, SGMS2, SH2D2A, SH3BGRL3, SH3PXD2A, SKA1, SLC43A3, SLC6A11, SLC7A5, SMC4, SMOX, SMTN, SMURF1, SNX9, SPRR2A, SPRY4, SRA1, ST3GAL1, STIL, STIP1, SURF4, SYNPO2L, SYT7, TACC1, TBX3, TCOF1, THSD4, TICAM1, TINAGL1, TMSB10, TOMM34, TSC22D2, TSPYL2, UBE2S, UHRF1, UNC13D, UPP1, WDR62, XYLT1, ZFP36, ZFYVE9, ZNF710, ZNF750
Column: 41598_2023_50257_MOESM3_ESM.xlsx-Up-DEG-Unnamed_2
Caption: including 871 up-regulated genes and 393 down-regulated genes compared to NC (Fig. 6A and **Supplementary Materials-DEGs list**)  Supplementary Information 2

Genes (241): AASS, ABCA1, ABCA2, ABCA5, ABCC3, ABCG2, ABHD17C, ABRACL, AGAP1, AK8, AKR1B1, ALDOC, ALOX15B, ANG, ARFGAP3, ARL6IP1, ARMCX2, ASB2, ASMTL, ATP6V1C2, BMAL1, BNIP3L, BRD8, C1orf21, C4orf46, CACYBP, CAMK1G, CAND2, CCNE1, CCNG1, CCNG2, CD96, CDYL2, CEBPE, CENPH, CENPK, CENPQ, CFAP57, CFL2, CHST6, CLCN5, CMTM4, COL8A2, COX7A2, COXFA4L3, CREG2, CTSS, CXCL9, CXorf38, CYBRD1, CYP11A1, CYP2E1, CYP4F3, DAPK1, DCP2, DENND11, DHTKD1, DIXDC1, DONSON, DTX4, DUSP5, DYRK2, ECI2, EFEMP2, EGFL7, EIF4A2, EME1, ENKUR, ENTPD2, ENTPD4, ERBB3, ERO1A, ERO1B, ETNK2, F2R, FANCD2, FANCI, FNDC11, FRK, FUT8, FZD10, GAN, GBP7, GCLM, GCNT3, GDPD2, GJC1, GLCCI1, GOLPH3L, GRIN2A, GSAP, HAUS4, HBS1L, HID1, HMCN2, HOXA1, HROB, HSDL2, IFNGR2, IGBP1, IGSF11, IL31RA, IL33, INSIG1, ITGA1, ITGB3BP, ITM2C, KALRN, KDELR3, KIF15, KIF3C, KRT23, KYAT1, LACTB, LEMD1, LOXL2, LRRC20, LSM3, MAB21L4, MAGEE1, MAOA, MARCKSL1, MDFIC, MDGA1, MEGF6, MELK, MMP11, MND1, MORF4L1, MPST, MT-ND6, MT2A, MTSS1, MYH10, MYRF, MYZAP, MZT1, NAE1, NCCRP1, NCEH1, NES, NGEF, NIPA1, NLGN2, NUP37, OAT, OSTC, P2RY6, PADI1, PALS1, PANX2, PARD6B, PARPBP, PCCA, PGK1, PGM2L1, PGPEP1, PHF10, PHKB, PHYHD1, PIK3CB, PLA2G2F, PLAT, PLEKHH2, PLIN2, PLIN3, PPARA, PPARG, PPP2R2C, PPP2R5C, PPP4R4, PRSS22, PSMB2, PSMD10, PTAFR, PTGR1, PTGS1, PTP4A3, RFLNB, RIMS3, RIPOR3, RMI2, RNASE4, RNF144A, RNF39, RPL14, RPL29, RPL31, RPL34, RPL36AL, RPL39, RPL9, RPS13, RPS29, RUMY3, RUMY4, S100P, SAA1, SAA2, SEC61G, SEMA6B, SERPINB1, SERPINB3, SERTAD2, SESTD1, SGO1, SIPA1, SKAP2, SLC26A9, SLC27A1, SLC35F3, SLC5A3, SMARCA1, SOWAHB, ST6GAL1, STEAP4, STK39, STXBP1, TAB3, TBC1D16, TCEAL9, TEC, THRA, TIMP2, TIPE1, TNFAIP8, TNFRSF1B, TNFRSF21, TPST2, TSPAN18, TXN, UBB, UBE2T, UGT1A6, UPK3B, WBP2, WIPI1, WNT5B, YBX2, YPEL3, ZFC3H1
Column: 41598_2023_50257_MOESM3_ESM.xlsx-Up-DEG-Unnamed_3
Caption: including 871 up-regulated genes and 393 down-regulated genes compared to NC (Fig. 6A and **Supplementary Materials-DEGs list**)  Supplementary Information 2

Genes (10): ANLN, IVL, KIF11, LMNB2, MCM10, MKI67, NCAPD3, SDC1, TOP2A, TP53I11
Column: 41598_2023_50257_MOESM3_ESM.xlsx-Up-DEG-Unnamed_4
Caption: including 871 up-regulated genes and 393 down-regulated genes compared to NC (Fig. 6A and **Supplementary Materials-DEGs list**)  Supplementary Information 2

Genes (44): APCDD1, ARHGAP19, CD9, CNTN1, COX7B, COX7C, EFEMP1, EPHB6, ERMP1, FBLN1, FTL, LTA4H, MAPKAP1, MGST3, MYCL, NDUFB4, NPC2, PFDN5, PIR, PRDX1, RBL2, RDH10, RFC4, RPA1, RPL21, RPL23A, RPL38, RPS11, RPS16, RPS24, RPS25, RPS27, RPS28, SCGB1A1, SCNN1A, SLC12A6, SNRPD2, SPC24, SPC25, TINCR, TRPV6, UBA52, UNC119B, UQCRH
Column: 41598_2023_50257_MOESM3_ESM.xlsx-Up-DEG-Unnamed_5
Caption: including 871 up-regulated genes and 393 down-regulated genes compared to NC (Fig. 6A and **Supplementary Materials-DEGs list**)  Supplementary Information 2

Genes (333): A2ML1, ABLIM1, ABTB1, ACOXL, ADAM19, ADAMTS14, ADAMTSL4, ADGRE2, ADGRF1, ADGRF4, ADIPOR1, AJAP1, AKAP12, ALDH1A3, AMPD3, ANGPTL4, ANTXR2, ANXA10, ANXA3, APOBEC3A, APOBEC3B, ARHGAP11A, ARHGEF39, ARID3B, ARL4C, ARNT2, ARPC1A, ARTN, ATP13A2, ATP2B4, ATP8A2, AURKA, B4GALT4, BCL2A1, BCORL1, BLM, BUB1, C18orf54, CADM1, CALB2, CALM2, CAMK2N1, CAPN14, CCL3L3, CCNB1, CD59, CDCA8, CDH4, CDK1, CDK5R1, CDKN3, CEACAM1, CEACAM5, CEACAM6, CENPA, CENPE, CENPN, CEP55, CFAP20DC, CHTF18, CIP2A, CKAP2L, CKS2, CLCF1, CLDN4, CLK3, CLMN, CPAP, CPNE2, CTSL, CYP1A1, CYP1B1, CYP26B1, CYP4F11, CYSTM1, DACT1, DCUN1D3, DDIAS, DENND2C, DEPDC1, DEPDC1B, DHRS9, DSC2, DSN1, DYNLRB1, ECM1, EDNRA, EFHD2, ELFN2, ELK3, EMP1, ENO2, EPB41L5, EPGN, EPHB3, EPS8L1, ERCC6L, ESPL1, FA2H, FAM110C, FAM167A, FAM222A, FERMT1, FEZ1, FGFBP1, FKBP4, FRMD4B, FUT3, GABRP, GALNT12, GALNT3, GALNT5, GAS2L3, GDA, GGH, GJB4, GNG4, GPAT3, GPATCH2L, GPR153, GPRC5A, GRAMD2B, GSDME, GZMB, HAP1, HAS2, HAS3, HEPHL1, HES1, HJURP, HMG20B, HMGA1, HMGB2, HMGB3, HMMR, HMOX1, HOMER2, HS3ST2, HSD17B2, HSP90B1, HSPH1, HTR1D, IGFBP3, IL18R1, IL1B, IL1R1, IL1R2, IL33R, IQGAP3, IRF6, ITGA5, ITGB1, ITGB7, ITPKC, KCNK1, KHNYN, KIAA1549L, KIF14, KIF18A, KIF20B, KIF23, KIF2C, KIF4A, KIFC3, KNL1, KNSTRN, KPNA7, KRT16, KRT17, KRT81, LAMC2, LCE1E, LCN2, LHFPL2, LIPG, LIPH, LMO7, LPCAT4, LRP8, LRRC8A, LTBP3, LY6K, LZTS3, MACC1, MAD2L1, MAGEF1, MANF, MAP2K1, MAP3K20, MAP3K8, MAP3K9, MAST4, MBOAT2, METRNL, MFNG, MMP9, MMRN2, MN1, MPHOSPH6, MPRIP, MSANTD3, MYEOV, NAV2, NAV3, NDRG1, NEK2, NID1, NID2, NLRP3, NOL4L, NOS1, NPAS2, NPC1, NQO1, NSD2, NUAK2, NUF2, OCLN, OSBP2, OSBPL10, P2RY8, PAOX, PC, PDIA5, PDPN, PFKFB2, PIM1, PITPNC1, PLA2G4A, PLA2G4E, PLAU, PLAUR, PLCD1, PLK1, PLK4, PORCN, PPARD, PRDM1, PRNP, PRR9, PRSS3, PSRC1, PTER, PTGS2, PTPRH, PXYLP1, PYGL, RAC2, RACGAP1, RAD51, RALGPS2, RBM12, RGL3, RGMA, RGS7, RHCG, RHOF, RIPOR1, RNF122, S1PR3, SACK1A, SBSN, SEMA7A, SERPINB13, SERPINB2, SGO2, SH3KBP1, SH3TC1, SHCBP1, SLC25A23, SLC37A2, SLC41A1, SLC5A1, SLC6A14, SLPI, SMIM29, SOCS2, SOCS3, SPOCD1, SPOCK1, SPRR1A, SPRR1B, SPRR2D, SSR3, ST3GAL3, STC1, SULT2B1, SYNDIG1, SYT14, TACC3, TACSTD2, TFAP2A, TFCP2L1, TFPI2, TGFA, TGM1, TIAM1, TICRR, TIMP1, TIPARP, TJP2, TLCD1, TMBIM1, TMC1, TMCC3, TMEFF1, TMEM158, TMEM45B, TNFAIP1, TP53INP2, TPCN1, TPM4, TPPP, TPRA1, TPX2, TRIM40, TRIP13, TROAP, TTC9, TTK, TYRO3, UGCG, UGDH, VAT1, VGLL3, VRK1, WNT7B, WNT9A, YOD1, ZBED2, ZNF165, ZNF185, ZPLD1
Column: 41598_2023_50257_MOESM3_ESM.xlsx-Up-DEG-Unnamed_6
Caption: including 871 up-regulated genes and 393 down-regulated genes compared to NC (Fig. 6A and **Supplementary Materials-DEGs list**)  Supplementary Information 2

Genes (38): ADGRA3, ASPM, BIRC5, BUB1B, CCNA2, CCNB2, CCNF, CDC20, CDCA3, CENPF, CIT, CRABP2, DLGAP5, FLG, GPSM2, GTSE1, HSPA8, INCENP, KIF20A, KLK7, KPNA2, LMNB1, NCAPG2, NCAPH, NUSAP1, PBK, PIMREG, PRC1, PRR11, PTTG1, RPL23, RPL24, RPL7A, S100A10, SERPINB7, SPAG5, STMN1, UBE2C
Column: 41598_2023_50257_MOESM3_ESM.xlsx-Up-DEG-Unnamed_7
Caption: including 871 up-regulated genes and 393 down-regulated genes compared to NC (Fig. 6A and **Supplementary Materials-DEGs list**)  Supplementary Information 2

Genes (589): AARS1, ABCC3, ABCG1, ABL2, ACKR4, ACP2, ACSL5, ACTB, ACTN1, ADAM8, ADAMTS6, ADAR, ADGRF4, ADM2, AKIRIN2, ALAS1, ALG2, ALPK1, AMOTL2, ANKIB1, ANKLE2, ANKRD11, ANKRD33B, ANTXR2, ANXA3, APOBEC3A, APOL1, APOL6, AREG, ARFRP1, ARHGAP25, ARHGEF2, ARK2C, ARTN, ASAP2, ASNS, ASS1, ATF4, ATXN2L, AVPI1, B2M, B4GALT1, BAK1, BAZ1A, BCAR1, BCAR3, BCL2L1, BCL3, BCR, BHLHE40, BLTP3A, BMAL2, BNC1, BNIP3, BTC, BTN3A1, BTN3A2, C1R, C1RL, C1orf116, C1orf74, C2, CAB39, CACNB1, CAPRIN2, CARD11, CARS1, CASP4, CASP7, CBLC, CBLN3, CBX4, CCDC71L, CCDC85B, CCDC9, CCND1, CCND2, CCNL1, CD274, CD40, CD55, CD68, CD74, CDC42EP1, CDC42EP2, CDCP1, CDH3, CDKN1A, CEACAM1, CEACAM19, CEACAM6, CEBPB, CEBPD, CEBPG, CFLAR, CHST11, CIMAP1B, CITED4, CKAP4, CLCF1, CLDN1, CLIC4, CLIC5, CLIP4, CLSTN3, CLTRN, CMTM3, COXFA4L3, CSRNP1, CSRNP2, CTH, CTSS, CXCL16, CXCL8, CXCL9, CYP26B1, CYP27B1, CYP2J2, CYREN, CYSRT1, DAPP1, DCP1A, DDIT3, DDX21, DDX60, DENND1A, DESI1, DHX58, DNAJB9, DNAJC1, DOCK5, DRAP1, DTX2, DUOX2, DUSP4, DUSP5, EBF4, EFL1, EIF2AK2, EIF2S2, EIF4EBP1, EIF5A2, ELOVL7, EPS8L1, ERAP1, ERAP2, EREG, ERN1, ETS1, ETV4, ETV5, ETV6, F3, FAM107B, FAM241A, FAM78B, FAS, FBXO6, FERMT1, FGD2, FGD6, FGF2, FLNB, FMNL2, FOSL1, FOXE1, FOXN2, FRMD4B, FSCN1, FST, FSTL3, GABARAPL1, GABPB1, GADD45A, GARS1, GATA6, GBP3, GBP6, GBP7, GCA, GFPT1, GIMAP2, GJB2, GJB3, GJB4, GJB5, GNA15, GOLM1, GPRC5B, GPT2, GRAMD2B, GRB10, GRINA, GRPEL2, GSAP, GSDMB, GSDMC, GTPBP1, GTPBP2, GUK1, H1-0, H1-10, HAPLN3, HAS2, HAS3, HDAC9, HELZ2, HEPHL1, HIVEP1, HIVEP2, HK2, HLA-A, HLA-B, HLA-C, HLA-DRB1, HLA-DRB5, HLA-E, HLA-F, HMGA2, HS3ST1, HSPA5, HYOU1, ICAM1, IDO1, IER3, IFI30, IFI44, IFIT5, IFITM1, IFITM2, IFITM3, IFNGR2, IFRD1, IGF2BP2, IGFBP3, IL11, IL15RA, IL18BP, IL1B, IL1RN, IL20RB, IL32, IL33R, IL4R, IL6, IL6ST, IL7R, INPP1, IRF1, IRF2, IRF6, ISG20, ITGA3, ITGA5, ITGB7, ITPK1, ITPKC, JDP2, JUN, KCTD11, KDM7A, KIF21B, KIFC3, KLF3, KLHL5, KLK10, KPNA4, KRT16, KRT17, KRT18, KRT23, KRT6A, KRT6B, KRT81, LACC1, LACTB, LAMA3, LAMB3, LAMC2, LCN2, LGALS3BP, LGMN, LIF, LIMA1, LIPH, LMO2, LMO7, LRRC59, LRRC61, LRRC8A, LSR, LYN, MAFF, MAFK, MAP2, MAP4K4, MARCKSL1, MARS1, MCL1, MCUB, MDFI, MET, MFHAS1, MFSD12, MICAL1, MICAL2, MIDN, MINDY2, MMP25, MMP9, MSRB1, MTHFD1L, MTHFD2, MUC1, MUC4, MXD1, MYEOV, MYO1B, MYO1E, MYO1G, N4BP1, N4BP3, NABP1, NAGS, NAMPT, NAV2, NAV3, NCF2, NECTIN2, NEDD4L, NEK7, NFAT5, NFE2L3, NFKB1, NFKB2, NFKBIE, NHS, NIPAL4, NLRC5, NLRP1, NMI, NOD1, NR1D1, NR4A1, NRP1, NRP2, NT5C2, NT5E, NUAK2, NUDCD1, OGFR, OLR1, OSBP2, OSMR, OTUD4, PALM2AKAP2, PAPPA, PARP10, PARP12, PARP3, PARP8, PARP9, PATL1, PCDH1, PCK2, PDCD1LG2, PDZD2, PGLYRP4, PHC2, PHF11, PHLDA2, PHLDB2, PI3, PIEZO1, PIK3AP1, PIP5K1A, PISD, PKP2, PLAAT2, PLAU, PLAUR, PLEC, PLEK2, PLEKHG3, PLK2, PLK3, PMAIP1, PMEPA1, POGK, POLR3C, PPP1R15A, PPP1R15B, PPP1R18, PPP2R5B, PRDM1, PRDM8, PRMT2IP, PRNP, PROSER2, PSAT1, PSEN2, PSMB10, PSMB8, PSMB9, PSME1, PSME2, PTGS2, PTK6, PTP4A1, PTPN12, PTPRK, PVR, PYCR1, QKI, RAB11FIP1, RAB8B, RALA, RALGPS2, RANGAP1, RAP2B, RAPGEF3, RAPH1, RELA, RELB, RELT, RGS20, RGS3, RHBDF2, RHOC, RICTOR, RIMKLB, RIPK2, RND3, RNF114, RNF149, RPS6KA2, RRBP1, RUBCN, S100A9, S100P, SAA1, SAA2, SACK1A, SAMD4A, SAMD9, SAMD9L, SARS1, SAT1, SAV1, SBNO2, SDR16C5, SECTM1, SEL1L3, SEMA7A, SERPINB1, SERPINB2, SERPINB8, SERPINE1, SERPINE2, SERPING1, SGPP2, SH3KBP1, SH3TC2, SHMT2, SHROOM3, SIPA1L1, SLAMF7, SLC12A4, SLC12A7, SLC16A1, SLC16A3, SLC1A4, SLC1A5, SLC25A22, SLC25A30, SLC26A9, SLC2A3, SLC38A5, SLC39A14, SLC3A2, SLC41A2, SLC44A4, SLC6A14, SLC7A5, SLC8B1, SLC9A7, SLC9B2, SLPI, SMOX, SOCS1, SOCS3, SP100, SPHK1, SPRED1, SPRR1B, SPRY4, SPTBN1, SQOR, SSH1, STAT2, STAT3, STING1, STK10, STK17A, STK39, STOM, STX11, SYNGR3, SYT14, TAF4B, TAP1, TAP2, TAPBP, TARS1, TCF20, TDRD7, TEAD1, TENT4B, TFE3, TFPI2, TGFA, TGFB1, TGM1, TGM2, THEMIS2, TICAM1, TINAGL1, TJP2, TLK2, TLNRD1, TMC6, TMCC3, TMEM106A, TMEM132A, TMEM154, TMEM171, TMEM200A, TMEM265, TMSB10, TNFAIP3, TNFAIP8, TNFRSF10B, TNFRSF12A, TNFRSF14, TNIP1, TNRC18, TOP1, TPBG, TRAF1, TRAF3, TRAF4, TRIM69, TRIM8, TSC22D2, TXNRD1, UAP1, UBA6, UBAP1, UBD, UBE2L6, UBE2Z, UHMK1, UPP1, USP25, USP43, VEGFC, WARS1, WASL, WDR25, WDR45, WWC1, XBP1, XPO6, XPOT, YARS1, YEATS2, ZC3H12C, ZC3H7B, ZC3HAV1, ZFP36, ZFP36L1, ZMYND15, ZNF114, ZNF267, ZNF274, ZNF410, ZNF598, ZPR1, ZSWIM4
Column: 41598_2023_50257_MOESM3_ESM.xlsx-Down-DEG-Unnamed_1
Caption: including 871 up-regulated genes and 393 down-regulated genes compared to NC (Fig. 6A and **Supplementary Materials-DEGs list**)  Supplementary Information 2

Genes (215): ABCB6, ACHE, ACKR3, ACOT11, ACOX1, ADD3, ADORA2B, ALDH2, ALDH3A2, ALPP, ANKMY2, ANKRD22, ANTXR1, AOAH, ARHGEF19, ATP1A1, ATP1B1, AZIN2, BDKRB2, BID, BTG2, C1orf226, C2CD4A, CARMIL1, CASK, CAT, CDKN2B, CERS6, CHD9, CKB, CRIP2, CROT, CRYBG1, CTDSPL, CTSD, CUEDC1, CXXC5, DAB2IP, DHRS3, DNAJC15, DPYD, DPYSL2, EDAR, EDARADD, EDIL3, EMP2, EPHX2, EPN3, FAABTP, FAM135A, FAM20C, FAM8A1, FBXO32, FCHSD2, FGFR3, FOXC1, FOXO1, FRRS1, FRS2, GAREM1, GFPT2, GGT1, GNPTAB, GOPC, GPR146, GPX2, GRAMD1C, GSN, H2BC5, HACD4, HERPUD1, HINT3, HLA-DOA, HOXC13, HSD3B7, HTR7, ICOSLG, ID1, IFITM10, INSIG1, ITGA6, ITGAV, ITGB6, ITGB8, ITM2B, JADE2, JAK1, KCNB2, KCNJ15, KCNK5, KIAA0513, KITLG, KRT4, LIFR, LIPA, LNX1, LRG1, LRRC1, LRRC8D, LSS, LY6D, MAML2, MAP2K6, MAP3K14, MARCKS, MBNL2, MDK, MEFV, MGAT3, MID1, MMP28, MPZL2, MR1, MTUS1, MXD4, NCOA3, NEURL1B, NGFR, NHERF1, NOS2, NOTCH3, NR1D2, NRXN3, NUAK1, OLFML2A, OTUD1, P2RX7, PALM, PAPLN, PARP4, PER1, PEX11B, PI4K2B, PIK3R3, PLCE1, PLD1, PLEKHH3, PLXDC2, PLXNA2, PNRC1, POF1B, PPP1R9B, PRICKLE4, PRRG4, PRXL2A, PTGES, PTPRJ, PTPRS, PYCARD, RAB27B, RAB7B, RAPGEFL1, RARG, RCC2, RFX5, RIN2, RNF145, RNF19A, RUNX2, S100A4, SACK1F, SCD, SEMA3C, SESN3, SIN3A, SLC27A2, SLC27A3, SLC39A2, SLC47A2, SLC60A1, SLC9A9, SLCO3A1, SLFN12, SLURP2, SNN, SPON2, SPTLC3, SRD5A1, SSBP3, SSPN, SSTR2, STMN3, SUSD6, SYNE2, SYNPO, SYTL2, TCP11L2, TEX9, TGIF2, TMEM37, TMEM87B, TMEM98, TMPRSS4, TMX1, TNFAIP6, TNFSF9, TNIK, TRAPPC6A, TRIM16, TRIM2, TSPAN13, TSPAN15, TTC22, UBR2, UCP2, UNC5B, UTRN, VEZF1, VPS13C, VSNL1, WDFY1, ZBP1, ZBTB10, ZNF318, ZNF488
Column: 41598_2023_50257_MOESM3_ESM.xlsx-Down-DEG-Unnamed_2
Caption: including 871 up-regulated genes and 393 down-regulated genes compared to NC (Fig. 6A and **Supplementary Materials-DEGs list**)  Supplementary Information 2

Genes (211): ACOT4, ACTN2, AIM2, ALKBH8, ANO2, ANXA8L1, AP3B2, AP5S1, ARL4A, ARRDC4, ATXN7L1, ATXN7L2, BAHCC1, BCAT1, BCL2L13, BCLAF1, BRMS1, BTBD19, CAPN3, CCDC86, CDC42SE1, CDK4, CEBPA, CHAMP1, CHST3, CIART, CIRBP, CLN6, COA7, COL4A6, COPZ2, CWC25, DDX31, DDX49, DHX37, DIDO1, DLX2, DOK3, DPH2, DUSP2, DXO, EARS2, EFNB2, EGR3, EMC1, EPC1, EPC2, FAM120C, FDX2, FEM1A, FJX1, FLRT2, FLRT3, FN1, FUS, GARIN1A, GDAP1, GNL2, GPATCH4, GPR39, GPX1, GRWD1, GZF1, H1-3, H2AC7, H2BC11, H2BC4, H2BC7, H2BC8, H2BC9, H3C4, H4C14, HEXIM2, HNRNPU, HSPB9, ICAM4, IFNL3, IGFL4, IL16, IPO4, IQANK1, ITIH6, KRCC1, KRT80, L3HYPDH, L3MBTL2, LSG1, LTO1, MAK16, MANSC1, MARCHF4, MAT2A, MAX, MED22, METTL1, MOCS3, MRTO4, MTA2, MYBBP1A, NAPA, NCDN, NCOA5, NEXN, NLRP10, NOP16, NOP2, NOP56, NOP58, NPY4R2, NRARP, NUCLEOLIN, NXF1, NXT1, ODC1, OSGEP, PCLO, PES1, PHACTR4, PIGG, PIGW, PKM, PNO1, POLR1A, POLR1B, POLR1G, POLR3H, PPP1R3C, PPRC1, PRDM11, PRICKLE1, PTDSS1, PTGER4, PTHLH, PUS1, PYCR3, RBM3, REXO4, RHOB, RIOX2, RRP1, RRP12, RRP9, RRS1, RUFY4, RUNDC3A, S100A3, SCN9A, SCO2, SETD1B, SF1, SFPQ, SLC2A8, SOX12, SPTBN5, SRM, SRSF3, SRSF6, SRSF7, SRSF8, STK36, SURF2, SURF6, SYBU, TAGLN, TBC1D9, TCTA, TGFB3, THTPA, TMCO4, TMEM198, TMEM79, TNFSF18, TNK1, TNS4, TRABD2B, TRIM14, TRIM25, TRIM35, TRMT61A, TTLL11, TUBA1B, TUBA1C, TUBA4A, TUBB3, TUBB4B, TWNK, TXNL4B, UBIAD1, UBTF, URB1, URB2, USP36, UTP15, UTP20, WDR43, WDR74, ZBED3, ZBTB24, ZCCHC8, ZDHHC14, ZMIZ2, ZNF202, ZNF263, ZNF283, ZNF296, ZNF362, ZNF37A, ZNF512B, ZNF594, ZNF777, ZSCAN31
Column: 41598_2023_50257_MOESM3_ESM.xlsx-Down-DEG-Unnamed_3
Caption: including 871 up-regulated genes and 393 down-regulated genes compared to NC (Fig. 6A and **Supplementary Materials-DEGs list**)  Supplementary Information 2

Genes (98): ABTB2, ACE2, ADGRE5, APOL2, APOL3, APOL4, ATF3, BACH1, BBC3, BST2, BTN3A3, C1S, C3, CASP1, CASP10, CCL2, CD47, CD82, CFH, CIITA, CMTR1, CNDP2, CXCL10, CXCL11, CYLD, CYP24A1, DDIT4, DRAM1, FRMD3, FYB1, GBP4, GBP5, GCH1, GLIPR2, GPD2, HLA-DMA, HLA-DMB, HLA-DOB, HLA-DPA1, HLA-DPB1, HLA-DQA2, HLA-DQB1, HLA-DRA, IFNGR1, INA, IRAK2, JAK2, KIAA0040, KLF7, LBH, LY6E, LYPD5, NBN, NEDD4, NEURL3, NFKBIA, NINJ1, NKX3-1, NRIP1, NUB1, NUPR1, OAS3, OPTN, PARP14, PCGF5, PLAAT4, PLSCR1, PRKD2, PSTPIP2, RNF19B, RNF213, RNF217, RNF24, RTP4, S100A8, SKIL, SLC25A28, SLC2A6, SLC7A11, SOD2, SPATS2L, STARD4, STAT1, TBC1D1, TLR2, TLR3, TRAFD1, TRIB2, TRIM47, TRPA1, TYMP, UBA7, USP15, WASHC4, WFDC2, XRN1, ZC3H12A, ZFYVE26
Column: 41598_2023_50257_MOESM3_ESM.xlsx-Down-DEG-Unnamed_4
Caption: including 871 up-regulated genes and 393 down-regulated genes compared to NC (Fig. 6A and **Supplementary Materials-DEGs list**)  Supplementary Information 2

Genes (69): ACOT2, ADAMTS1, ADRB2, AEN, AJUBA, BATF2, BLZF1, CCN1, CCN2, CCNA1, CHAC1, COL17A1, CSAG3, CXCL1, DDX60L, DKK1, DUSP7, EDN1, ENC1, ERRFI1, FBXO39, HBEGF, HERC6, HOMER1, IER2, IFI35, INHBA, IRF7, IRF9, ISG15, KCTD14, KCTD15, KLF4, KLF6, LARP1, LRRFIP1, MAFB, MEP1B, MLKL, MOV10, MYD88, NOCT, OASL, PHLDA1, PTPRE, RBCK1, RUNX1, SESN2, SHFL, SLC15A3, SLC35F6, SLC6A9, SLFN5, SMTNL1, SOWAHC, SOX9, SP140L, STC2, STK40, TAPBPL, TGIF1, THBS1, TMEM268, TNFRSF10A, TRIB1, TRIM21, TRIM5, VAV2, ZNF319
Column: 41598_2023_50257_MOESM3_ESM.xlsx-Down-DEG-Unnamed_5
Caption: including 871 up-regulated genes and 393 down-regulated genes compared to NC (Fig. 6A and **Supplementary Materials-DEGs list**)  Supplementary Information 2

Genes (187): ABAT, ACP3, ADAMTS2, ADAMTSL3, ADGRA2, AGR2, AHNAK, AHNAK2, ALDH3B2, ALPG, AMER1, AMOT, ANXA4, ANXA8, ARHGAP26, ARID5B, ARL14, ARMC5, ARRDC3, ASB9, ATF5, ATP10B, BAG1, BBOX1, BCL11A, BEST1, BHLHE41, BLNK, BRIP1, C21orf91, C3AR1, C4B, CACNA1I, CAV1, CBR3, CCL8, CD70, CDC42BPG, CDC42EP3, CH25H, CHI3L2, CLCA2, CLDN8, CLEC7A, CNP, COL5A3, CSGALNACT1, CX3CL1, CYP4B1, DCBLD1, DENND2B, DHCR24, DISP2, DLK2, DLX5, DOP1A, EFNA1, EPB41L1, EPS8, FAM13B, FAT2, FCGR1A, FILIP1L, FLOT1, FOS, FOSL2, FOXN1, FOXQ1, GAS2L2, GDF15, GLI1, GMPR, GPER1, GRHL2, GRIN3A, GRIP1, GRIP2, H2AC11, H2BC18, H2BC21, H2BC6, H3C10, H4C8, HCFC2, HR, ID2, ID3, ID4, IER5L, IFNL2, IL17C, JAG1, JAG2, KCNJ2, KCTD1, KCTD12, KIAA1217, KLF10, KPLCE, KRT1, KRT10, KRT5, LFNG, LIMK2, LNPEP, LRAT, LRIG3, LRRC32, LYPD1, MIDEAS, MMP13, MYCBP2, NAALADL2, NAT8, NEBL, NFASC, NFE2L1, NOD2, PBX1, PCDH7, PDE4D, PER2, PER3, PFKFB3, PGLYRP2, PHLDB1, PIK3R1, PKP1, PLCL1, PLEKHA7, PLPP3, PROC, PRODH, PTPRB, RASSF10, RETREG1, RIPOR2, RNF144B, RNF152, ROGDI, SAMD11, SCPEP1, SEMA3D, SERPINA3, SERTAD1, SERTAD4, SLC1A3, SLC30A1, SLC43A2, SMAD6, SMPD1, SOX18, SOX7, SPIB, SPINK5, SPTSSB, ST6GALNAC1, STON2, SULF1, SVIL, SYTL1, TACC2, TCIM, TFEB, TFRC, TGFBI, TIMP3, TMEM131L, TNC, TNFRSF11B, TNFSF10, TNFSF13B, TNFSF15, TNS1, TNS3, TP53, TPPP3, TRA2A, TRIM29, TSC22D3, TSHZ2, TSKU, UGT8, VAV3, WNT10A, ZBTB7C, ZNF618
Column: 41598_2023_50257_MOESM3_ESM.xlsx-Down-DEG-Unnamed_6
Caption: including 871 up-regulated genes and 393 down-regulated genes compared to NC (Fig. 6A and **Supplementary Materials-DEGs list**)  Supplementary Information 2

Genes (115): AHR, AMIGO2, ARAP2, BCL2L14, BICDL1, BIRC3, BMP2, CASP8, CCL17, CCL22, CCL5, CFB, CMPK2, CSF1, CTSC, DHRS2, DTX3L, DUSP6, ECE1, ECM2, EGR1, EGR2, EHD4, EPHA2, EPSTI1, ETS2, ETV7, EXOC3L1, EXOC3L4, GBP1, GBP2, GNB4, H2AC6, HERC5, HLA-DQA1, HSH2D, IFI16, IFI27, IFI44L, IFI6, IFIH1, IFIT1, IFIT2, IFIT3, IGFN1, IKBKE, IL1A, IL4I1, INHBE, IRS1, ITPRIP, JUNB, KCND3, KLHDC7B, KYNU, LAMP3, LAP3, LGALS9, LRRN2, MICALL1, MOB3C, MSC, MX1, MX2, MYC, NCOA7, NEDD9, NFE2L2, NRG1, NT5C3A, OAS1, OAS2, PDP1, PLEKHA4, PLSCR4, PML, PNPT1, PXK, RASGRP3, RIGI, RNF43, RSAD2, SAMHD1, SDC4, SH3RF2, SIDT1, SLC38A2, SLC39A8, SMCHD1, SNAI2, SP110, STARD5, STAT5A, STOML1, TENT5A, THSD1, TMEM140, TNFAIP2, TNFSF14, TP63, TRANK1, TRIB3, TRIM22, TRIM26, TRIM31, TRIM38, TXNIP, UNC93B1, USP18, VEGFA, WNT4, XAF1, XDH, ZCCHC2, ZNFX1
Column: 41598_2023_50257_MOESM3_ESM.xlsx-Down-DEG-Unnamed_7
Caption: including 871 up-regulated genes and 393 down-regulated genes compared to NC (Fig. 6A and **Supplementary Materials-DEGs list**)  Supplementary Information 2

Paper: PMC10764943 (part 2 of 2)
